Paper: PMC7459413
Source: Rummagene, which extracts columns of genes from supplementary tables. Genes are given as human symbols even where the study used another organism, and not in the table's order.

Column: FEB4-10-1891.nxml--Gene_names
Caption: Fisher Scientific. The sequences of the sense and antisense primers are listed in Table **2**  Primers and antibodies used in this workMYO5APPT1TGFBR2PALM2‐AKAP2PLTPGAPDH
Genes (5): PPT1, PLTP, GAPDH, TGFBR2, MYO5A
